Paper: PMC10335989
Gene lists read by software from the paper's tables and supplementary files (Rummagene). Names were converted to human gene symbols, whatever the organism studied; row order is not kept.

Column: 10162_2023_Article_896.pdf-4-Gene
Genes (9): DPT, GUSB, SLC6A7, TIMCC, TECTA, SEMA3D, PRKCB, DTNA, COCH

Column: 10162_2023_Article_896.pdf-6-Table_3_Genes_and_variants_reported_in_digenic_familial_MD
Genes (6): PCDH15, MYO7A, ADGRV1, USH1C, CDH23, SHROOM2
